Gene lists read by software from the paper's tables and supplementary files (Rummagene). Names were converted to human gene symbols, whatever the organism studied; row order is not kept.

Genes (8): YAP1 RRM2 DDX24 E2F1 SLBP PALM2AKAP2 GAPDH CCP110
Column: NIHMS2019505-supplement-1.pdf-0-Unnamed_6

Genes (165): AHDC1 ZFYVE21 ATG13 TTK RBM28 RGPD5 JAK1 CEBPB CDC25B UBL5 DHX37 GBF1 PDLIM2 RBM34 ANKMY2 EXO1 CDC6 SRFBP1 DIAPH3 PITPNM1 SLBP ZNF740 CEP97 CDK5RAP2 HMGA1 TRPC4AP CCDC137 MPLKIP SLFN5 CCDC59 FAM133B MLPH KATNBL1 GLE1 ISG20L2 CLSPN MCC SYF2 ZBTB11 UTP11 DBF4 CCP110 WWTR1 GPBP1L1 CMAS FZR1 DDX52 SESN2 RPL7L1 MCM3AP PHLDA2 FEM1C TENT2 CLK1 DDX10 EVPL FAM32A MT2A ZNF609 BRD2 TACC1 FOSL2 ODC1 MT1E PRELID1 CKAP2L ZFAND5 WDR46 KDM4A MRTFA C14orf119 FBXO5 KLHL12 SENP1 CTNNAL1 CEP78 ATF6 KIF20B TP53BP1 RRP36 RNF181 ZDHHC5 APOB PPL CDCA5 KLHL9 FOXO3 DDX24 DLGAP4 MLLT1 SLAIN2 ABT1 RTL8C BORA CRIPT TDG ODF2 RHPN2 ZKSCAN1 NOSIP ANKRD11 NUP35 SNX8 DDX49 KDM5C RRM2 GCC1 BUD31 SENP5 FAM204A DUSP14 NHS MELK DHRS2 H1-0 CBX6 ONECUT3 BCAP29 CBX4 COQ10B ANLN CCND1 MLF2 CFAP97 NUCKS1 SIRT7 LRCH4 MARCKS PNPLA2 DCAF13 THAP4 NIFK DOP1B H1-10 BMS1 TRAF7 SENP2 SINHCAF HSF2 BBLN PDCD11 WEE1 CCNA2 CHTOP LRR1 GTF3C6 RPS19BP1 CEP85 KCTD3 ZFAND6 MTBP JUN EHBP1 GRB10 STK17A CDC20 ESCO2 KNOP1 ATAD2 PALM2AKAP2 FYTTD1 BET1L CDC25C GYG1 ZNF503
Column: NIHMS2019505-supplement-3.xlsx-PLK1i_GO_Analysis-List_of_proteins_analyzed

Genes (219): SIRT1 PRKAR2B TPM3 STK24 COPS7B ACBD3 UBE2L3 PSMC4 SSNA1 ACTR10 PPP2R1A HSPA9 COPS8 HDAC6 HAUS4 ERP44 BAG5 ATG9A SMC3 DLD ATG7 COPS2 ATR HEXIM1 RAD21 SEC24C TACC3 CARM1 HSPH1 UTRN WDR73 UNC45A NAA15 DCTPP1 TAB1 RBBP7 PRKAR1A MBD3 PAWR PFDN5 CIP2A RPUSD3 PBDC1 HMG20A VPS16 MOB4 NUP107 NTHL1 CORO1C USE1 NUP93 MYH10 ZNF746 FBXW11 CUL1 CPAP TPR PRDX2 SEH1L SNX27 CLSPN MAPK3 PYCR2 VPS35 PTS TXN PPP2R2A AHSA1 SMAD2 ALMS1 COPS6 PPFIA1 CCT2 PRDX6 KCTD12 TIMM50 MYCBP2 PRKACA MAD2L1 MAGED1 FANCI MAPK1 STUB1 PALS1 DOCK7 BTRC STAG2 GMPS TIPRL PALM2AKAP2 USP7 KPNA1 STK25 NUBP2 ACTR1A MID1 KIF11 CDKN2A EXOC6 UBXN7 SLC25A11 NUP98 VTI1B GRB2 SLC25A12 RAPGEF6 NMD3 RETREG3 PPP2R3B RBBP4 GPS1 CCDC6 TARBP1 SESTD1 TRAPPC10 NBAS HPS6 BEND3 EEF2 CUL2 STK26 PPP2R5C SMC1A PDS5B KIDINS220 HSPA4 PRMT5 PFAS RNH1 NUP155 AHCYL1 PRKACB EXOC7 PAICS DCTN3 RSAD1 LAMC1 AP1M1 ATG2A DBNL SLC25A13 DYNC2I1 RBX1 PPM1F RCN2 NME7 ZWINT THTPA AARS2 VPS29 MTA2 HAT1 CTPS1 NOL8 DDRGK1 FIS1 SKP1 AKAP9 WARS1 NUP188 ANKRD52 BRCC3 CAPNS1 MIS18A C19orf25 WDR77 CAD DICER1 PEX16 NFS1 COMMD4 PKN2 CAPN2 RMND5A HSPA4L USP9X RAD18 HK2 AP1B1 ASF1A DSP COPS5 NCAPG2 MCMBP PSMD10 PSMC5 GMDS EPPK1 AMOT DCAF7 UFL1 PYCR3 PPM1G CFL1 DNAJC7 HDDC2 RABGGTB GTPBP1 RALGAPB DUSP14 ACTN4 CDK5 PRKAR2A HSPA5 WDR26 HSPA8 PDCD10 STX8 COPS3 DNAJB6 HBS1L NPEPPS SEC23B PRKAG1 NCOA5 MTA1 CDK5RAP3 ECD CEP44
Column: NIHMS2019505-supplement-3.xlsx-AKAP2_IP-MS_GO_Analysis-List_of_proteins_analyzed

Genes (668): PNO1 RANBP9 RPL23 NOP14 B4GALT7 LRPPRC BAG2 PPP2R2D TRMT6 SUN2 CDC42EP1 HSPA4L TMPO PPP2R3B IPO4 GATAD2A TRMT112 WDR73 ZFPL1 AP3B1 RPL9 HSPA8 RPL37A PSMC4 S100A9 PRPF8 COL1A1 EFTUD2 SNRPF ESF1 HNRNPM RRP12 MAPK1 STK38 DHX15 COXFA4 SMARCAL1 RBM39 LRRFIP1 RBM26 GTPBP1 MYBBP1A VPS26A MARCKSL1 MTREX NT5DC2 DSG1 STK25 POP1 RPS8 CNP NUDC KCTD2 DDX23 EEF1A1 PCBP2 DDX1 STK24 NT5C2 RNMT CAPRIN1 S100A7 DCD FOXRED1 C2CD5 MPV17L2 GOLM2 ACTN4 PRMT3 RPS17 PABPC1 TUBA1C CALML5 SFPQ SLC25A1 RPS5 STAG2 DHX9 C15orf61 POLR1B DDX21 RPL18A NCBP2AS2 TRIR CKAP2 ILF3 GRB2 RPL4 RPS3A NUFIP2 WTAP FARSA PRKAR2B PPP2CB RPL29 RPS15A SRSF6 RRP15 PSMD2 RBM28 KIF11 FLNA FAF2 ACTC1 RPL8 KRT1 PSMA4 COA7 RPS2 TJP2 GAR1 ARMCX3 IGHMBP2 RPL36A WDR11 GRPEL1 ATP5F1C ZFR RPS12 RNH1 UPF3B PWP2 HSPA1B LYZ JAK1 COPB1 SIRT1 PHKA1 RPS14 TCERG1 XRCC6 SLC25A13 KRI1 IK CAPZB GAPDH IPO8 EXD2 YWHAQ FBL MARCHF7 CCAR1 NOP56 SNW1 SRPK2 NDUFAF4 MOGS PRMT5 BMS1 LRRC47 NUP153 LRRFIP2 MARS1 PRKAR2A THRAP3 DHRS7B EDC4 CSTA PGS1 ZC3H15 CDK1 CUL1 ZNF326 SMC1A ATXN2L RPS25 NSUN2 LNPK EXOSC10 POLRMT NXF1 WDR26 SLC30A9 YTHDC2 RPL15 KARS1 CCT3 CHEK1 RFC3 LSM14B CPA4 HNRNPL HELLS PRDX4 RPS26 G3BP1 TSLIG3B FLII TUBB6 GPD2 CRKL XRN2 MCM3 ATAD3A WDR3 PPAN RBM6 TOMM20 G3BP2 CSDE1 RPL10 DHX30 YTHDF2 KHSRP CDC5L RSL1D1 TBCB SLC25A6 TSLIG3A DNAJC7 PRKACB NOC4L RARS1 PRDX2 PAICS UBA52 DCTN2 SCAF8 FAM120A NCKAP1 CCT2 AZGP1 TMEM33 PALM2AKAP2 SMNDC1 RPL34 SCCPDH TXLNA WASHC5 KIF5B TCP1 PRPF6 FABP5 ACP1 CCT8 TIMMDC1 PISD DPM1 SRPK1 LARP4B DHPS ATP2A2 RPS16 OXA1L HSPA5 DDX5 PRDX1 LTV1 RPS3 SMC3 KPNA2 ALDH18A1 RPS11 AP3D1 EWSR1 SLC25A5 GRWD1 DDX42 RIOK1 KCTD5 PEX11B AHCY PPP1R10 TOP3A RPS20 RPL18 KRT14 MTHFD1 MTA1 POLD1 MCMBP HSP90AB1 PKM PSMC5 SLIRP NME1 SRRT EIF4A1 PSMD12 SUPT5H DNAJC2 SLC25A10 KCTD12 DHX38 CCDC59 CDC20 RPL32 ACLY CKMT1A DDX17 GPX4 NOP58 DNAJC13 IARS1 CCNB1 CTPS1 HDAC2 PPM1B PRH1 RPA2 TRAPPC2L GOLM1 USP10 ASPH PARP1 VARS1 WDR36 AHCYL2 PPP1CB EIF2S3 RRS1 MCM2 CTNND1 PFN2 RFC4 RPL35 STUB1 RRP1B NTPCR IMPDH2 POLDIP3 LRRC59 HLTF CPOX CTR9 CASP14 AP2B1 RPS27A DCTN1 DDX6 MAT2A TIPRL BTRC PEX7 RPN1 NOP9 EMD TRAPPC9 AGL GNL3 LARS1 WASHC4 HNRNPH1 CCAR2 ARIH2 HAT1 MRPL37 PRPF31 STEEP1 PRPS1 RPL19 CCT5 PTBP1 RPL24 TCAF1 AGK LSM14A PRMT1 DHX29 DHX36 KPNA3 PIMREG HNRNPUL1 SBSN FECH GRSF1 OLA1 YBX1 TUBA1B HSD17B12 LARP4 HNRNPUL2 UBAP2L WDR77 SLC27A4 RPL6 PGAM5 BUB3 PSMC3 HSPA9 NPM1 CPSF1 MAP3K7 HOXA5 SMC2 NUP133 PRDX6 VIM CLNS1A DRG1 PPP2R1A DDX54 MTHFD1L TBCCD1 NUCLEOLIN PPP1R12A RPL14 MTA2 IGF2BP1 DDX24 VDAC2 POTEE TUBB RAC1 XRCC5 GEMIN5 GATAD2B SMC4 RPL11 EIF4G1 SLC25A11 ARG1 ALDH5A1 USP7 ERP44 MTHFD2 PDCD2L UTP14A SRSF5 SYNCRIP RPL17 DYNLL1 SEC24C NAA10 RPS27 EIF3C PTPMT1 ELAVL1 AAAS IGF2BP3 CCT7 DNAJC21 ESS2 LANCL2 HSPH1 BCLAF1 RDH14 KRT9 RBM10 UPF1 RPL21 RPL7 TUBB4B LBR COPA CLTC RPS23 HNRNPF NCBP1 DDB1 PML SF3A1 GTPBP4 BAG4 CEP55 CCNA2 TIMM29 UTP18 MATR3 GART CARM1 DDX10 RPL13 BRCC3 PUM1 EIF3D PLK1 UBAC2 RPL38 NDUFA9 SNRPD3 TRIM28 HCFC1 IRS4 CBX3 COPS2 TGM3 RRP1 RCC2 HNRNPH2 RPL22 FUS FAR1 DDX18 GIGYF2 ATAD3B RPL26 EIF5B GNB1L UBE2L3 NDUFB4 TMEM177 PARK7 HNRNPR RTCB RBBP7 PNN STAU1 EIF3A COPB2 AP2A2 ZNF207 CDK4 NAT10 CKAP4 EIF4G2 PFKFB3 BOLA2 CAMSAP3 KDM1A KHDRBS1 RPA1 OGDH NEFM IPO5 TECR RPS4X TUFM CHERP RBM25 SND1 SKP1 CDC73 HNRNPU PTCD1 MBD3 SLC25A4 HNRNPK FBXW11 SERBP1 PHKB STRAP HACD3 GTF2I STK26 HSPBP1 ZC3HAV1 CFL1 SART1 ILF2 OBSL1 FASN LUC7L2 RPS6 SART3 TRIM25 PSMC1 HPRT1 POLR3A RPL7A HBS1L RPL28 EPRS1 PCMT1 DCTPP1 NDC1 SLC25A19 AMBRA1 DLAT ELP1 CCT4 SLC3A2 MRPS27 EEF2 HDLBP PPP2R5C RPL5 CDK2 FXR1 SNRNP200 DKC1 PTCD3 H1-3 ABCF1 PDF EIF4B NOP2 ANLN TBL2 MAP4 PPP2R2A HYOU1 USP15 RPL27A SLC25A3 ANKRD28 PRP4K PSMD1 CAND1 ACTB SERPINB12 DIS3L FMR1 TIMM17B NOB1 EEF1G HSPD1 EIF4A3 RPS9 PRKACA ANXA2 U2SURP GADD45GIP1 NKRF POLR3B SF3B2 MOV10 PSMC2 ASF1A PYCR3 PRPSAP1 AMY2A TXN DCAF7 NSUN5 PHKA2 NEMF KCTD17 DSP EIF3B RNF40 NONO DDX3X VPS35 NCK1 SSU72 HSD17B4 RPL13A DDX50 RPS18 BAG5 LARP1 RPL3 SF3B3 TAB2 RPS28 CDK17 PCBP1 CUX1 IKBIP CCDC8 MRPL38 RBM27 POLR2B HNRNPA3 EIF5A EIF3G SF3B1 TRMT10C PURA HSP90AA1 SNRNP70 HSD17B10 AP2A1 RTRAF HSPA4 COPG1 TSR1 CORO1C DHX16 TOP1 MAP1S PIP RPL12 NUP155 RPLP0 UBA1 UGT8
Column: NIHMS2019505-supplement-4.xlsx-Proteins-Unnamed_2

Genes (833): TOMM7 KCNN4 ARID3A EDEM2 ZNF428 CNOT8 NOA1 MASTL SLC39A6 AP5Z1 RAD1 EXPH5 CDC34 CALU FNDC1 C2CD2 OXLD1 TMX1 CAVIN3 PAIP2 BAD COQ6 COX7C EIF4EBP2 LIMA1 KRAS MPDU1 MIEF1 RAB38 CLMN UBE2J2 PLAU ZDHHC17 SYNE4 USE1 CCNY TEX30 CIB1 SERPINE2 FAM3C PROCR SMDT1 SMIM7 LSM14B ALS2CL EDEM3 AKAP11 PROM1 ZCCHC3 ATPAF1 HS3ST1 EEA1 TEX264 FASTKD2 BRF1 CHURC1 PALM EPN2 SPATA20 WASF1 MYO1C C2CD2L CCNA2 PTGES CDC25C ITGA6 NSDHL CIRBP SUV39H2 TNPO2 KMT5A PPIF TRIML2 MRPS25 MGAT5 TNFRSF10D MCUR1 DKK1 ISOC1 TMEM120B UGT8 RAB27A FER QSOX2 SLC25A24 SPPL2B EMC3 ORC6 RMND1 PARL CYBC1 ASF1A FBXO38 NUSAP1 SLC25A26 COX7A2 S100A14 SLC3A2 RTL8C SCD COQ7 ERICH1 ULBP2 GTPBP3 ERLIN1 POLR1A ENGASE MRM1 EPM2AIP1 VDAC3 ISCA2 LONP1 PVR PLA2G4A COL12A1 PLGRKT CD81 ABCB8 TLCD1 MT-CO3 EEPD1 MRPS16 CDCA5 PPP1R16A ACAD8 CLSPN RASA3 SLC38A10 PCK2 KLK10 STEAP1 CPT1A SRSF8 PPFIBP1 ACTG1 FKBP14 RAC2 EPHB2 NEK7 CD151 TMEM205 TSPAN3 TMCO1 RIMOC1 RNF126 PSMD3 MRPL2 CAPN7 FAM20B GPAM SESN2 TMEM63A MTG1 HOOK3 WEE1 COX6C MSMO1 RTTN RYBP SIGMAR1 PUSL1 MPC1 SUN1 POLG SLC7A5 KIAA1217 NDUFC2 MOSPD1 FUBP3 ZNF740 OSMR ITGB4 PRAF2 SLC37A4 COQ8B PALM2AKAP2 AHNAK2 FDFT1 LAMB3 ATXN7L3B HDHD5 GBF1 LAMTOR4 ATRN PCNX3 AGO3 ENPP5 MRM2 MRPL24 TIMM17A TBC1D4 ELOVL7 MMAB TOR1AIP1 STT3A NUDT8 RSAD1 TACC1 LRP8 NRM ATF7IP POMGNT2 DMTN AGPAT3 NTSR1 ERLIN2 AXL UHRF1 SYVN1 SLC4A2 PEDS1 MRPS11 LYN HM13 SLC19A2 CEP95 ATP1A1 TAMM41 FIRRM KIAA1191 FAM234A CERS5 DNAJB12 OXNAD1 MTDH KTN1 RETSAT UNC93B1 CDS2 METTL8 IRGQ RALB TOR1A MRS2 SNX7 CPT2 MRPS26 SEC11C TFAP2A TLE3 FASTKD4 P3H3 ADAM10 MECR CPA4 DCBLD2 PDLIM3 ERMP1 SPTLC1 CDR2L LARGE2 CCDC97 RCE1 MYOF TMEM115 HMMR GJC1 TBL2 KRT10 CDC25A PTDSS2 VSIR RBM19 EXOC6 DGAT1 TPCN1 CTDSP1 ANO10 H1-10 NIPSNAP2 HUS1 ESRRA CORO1C PEX16 GPAA1 SLC27A6 POGLUT3 TIMP2 MTRF1L LSG1 TRAM2 WDFY1 ACTR8 DHODH CUX1 LAMTOR5 MGAT2 TANK SORL1 LAPTM4B SLC38A12 PLD6 C5orf22 TMEM256 UBN2 BIRC2 MT-ATP8 FASTKD3 ALDH1B1 CRACR2A INO80 CYSTM1 ACP6 KCTD14 RNF5 RER1 ADGRE2 TYW1 SDC4 GCFC2 CRELD1 COA6 MTFMT OSBPL5 KIAA1143 ABHD14B NASP ERVMER34-1 CRIPT CDK6 MAGT1 FARS2 CKAP4 PAN3 SLC75A1 STX8 AHCYL1 YIF1A ABL2 GNPTG LLGL2 PPOX MRPL48 PTCD2 IVD PYCR2 FBXO11 SLC67A1 XXYLT1 NT5E SPATA13 MYO19 ALKBH1 CDCP1 PRELID1 TMEM9 FADS3 LAMTOR3 ZBTB20 SLC44A1 SLC25A15 TAP2 PDHX PIGK PRMT3 POLR1F MRPL33 HSD17B12 EMC4 EPHA2 LYSMD2 SLC35C1 MEX3D SLC16A7 SYBU PTGR2 RAB20 UQCC4 ADGRG1 PANX1 KIFBP SACK1B UBL5 TIMM9 MTIF2 SCAMP3 APH1A ZFYVE27 ETHE1 RBM47 SUOX VGF ENDOG GIGYF1 ACOX3 REXO1 DNAJC16 PABIR2 REEP4 AFG1L GLT8D1 BCL2L1 UXS1 PI4K2B DCP1A TMEM259 TRIT1 CHST14 RELB MLX ARHGEF2 C6orf120 WDR37 LAMC2 ISCA1 SLC38A9 POLR3F TRMT13 CLPTM1L MRTFA PLEKHG3 CENPE SEC22A USP3 TCIRG1 ERRFI1 GHDC SIRT1 SMYD5 ABHD11 MGME1 CNNM3 HLA-C TMEM9B CCNYL1 ZCCHC2 RAB11FIP1 RANGRF SECISBP2 LAMTOR2 SOAT1 MFSD8 NAPB TIMM10 MLYCD PCLAF CERCAM SURF1 ARPIN DLGAP5 COBL F3 MAPRE2 ATG4B NIPSNAP1 ANO1 TRAF7 RCOR3 SCO2 TRAM1 TCTN3 CCND1 TMEM222 TRIB1 RHOF IFNGR1 NT5DC3 ICMT CYP4F11 MTRR ASPH TMX3 COX7A2L TNRC6B PLCD3 EREG CERS6 FHIP2A PTBP3 SLC25A29 CHCHD6 SLC29A2 GGCX FUT8 OBSCN PXMP2 CEPT1 SELENOS TK2 DNAJC25 ZNF511 OXR1 PDCD4 COX18 TNRC6C LETMD1 LAMTOR1 TNRC6A BIRC5 ATP5MK ABCC4 UBE2R2 FLVCR1 MTF1 GPRIN1 SACK1F OCIAD2 MRPS6 CDT1 SVIL NHSL1 RAD51AP1 H6PD MBOAT7 CUEDC2 ATXN10 B3GNT2 TYMS ACADS TNFRSF6B YME1L1 DOCK6 CST6 TRNAU1AP B4GALT7 RTN2 SLC25A20 EPB41 FBXL6 TARBP2 ZFC3H1 ATP9A KGD4 FAIM MRPL55 LSR TMEM33 MMAA ADGRF1 MCL1 STXBP4 ITGA3 NDUFAF2 POMGNT1 NME6 RHBDF2 SERPINE1 KLK6 GNA13 GSTK1 SLC7A11 CISD3 TSEN2 AVL9 WDR7 AGPAT1 HMGB3 LETM1 EFR3A ALDH4A1 STIM2 L1CAM HSCB MYL9 TAGLN USP47 COQ9 TFAP4 PRR3 NFU1 COA1 THNSL1 TNS4 DUSP3 TSPAN4 NEMP1 SCARB1 AHNAK MARCKS UBTD2 MTERF3 MMADHC MT-CO2 CYB5A NAT14 CHEK1 PAFAH2 TUBA1C KCNK1 DPAGT1 WWP1 AEN DDAH1 GNPDA2 ATP2B4 GHITM POLR1B KDM3A RMDN3 VAMP8 CDC25B BCS1L E2F3 MACO1 FNBP1L TMED7 NUP210 DDX24 AFF4 CLIC3 THBS1 ELOVL1 MICALL2 PTPMT1 KLHL7 ATF7 SERINC3 BCAR3 ADAM17 DNAJA4 TMEM41B FAAP100 SAMD4B RAB22A CALHM2 PIEZO1 DIP2A DLG5 AUP1 F2RL1 ACAD9 SLC61A1 JADE3 LMO7 KRTCAP3 ST7 PTRH1 CRKL PIK3R2 MCU DNAJC1 STMN3 NQO2 TAPT1 GUF1 ZNF217 SLC33A1 LYRM2 FAR1 TNFRSF10B BZW2 DPP4 HSPG2 ITPR3 G6PC3 TTC19 TMEM177 UBE4B TSPO SLC27A1 TAPBP SETDB1 ZNF385A ZC3HAV1L INPP4B SLC43A3 NCEH1 TMEM68 AFG3L2 AEBP2 RRAS PBK MOSPD2 NAGLU LSS MST1R CLPX WWC1 APMAP EPC2 ALG1 CDR2 RPL26L1 CHDH ERG28 PPTC7 SEC61A2 CYP2S1 STX12 KRT7 COX19 RFT1 TUT1 TINAGL1 GPRC5A GALNT10 SLC35A2 DGCR2 DHRS3 HMGN5 TNFRSF10A ZNF280D IGFBP6 SEL1L GOLGA1 PLEKHA1 MTRF1 TARS2 MTARC1 EPB41L5 PCSK9 VCAN AHCYL2 MIMS1 RAD9A VMA12 CLN6 ISOC2 GAL RPUSD3 MT-CO1 RBFA SLC25A25 GALNT3 UBL7 NPW FADS1 ZBTB7B RAB21 LAMA5 PSMD10 FBXW11 OPA3 C1orf198 RFTN1 TLCD4 MRPL28 ABHD16A CLCN2 DNAJB4 CTCF ATP6V0A2 OGDH G2E3 ACAD10 DLAT MELTF ITPRIPL1 MAN2C1 IL17RA KRT23 MTMR10 TIMM23 TM7SF2 ADI1 FOXRED1 PDIA5 VPS13B RASA2 SVIP EAPP TUBA4A DICER1 HMGB2 SLC35F6 LBR TMEM186 LPGAT1 SLC39A11 SLC12A9 ALS2 AADAT METTL5 CPPED1 POLR1H COX15 POLDIP2 SELENOF TXNDC15 EIF2AK3 KLHL18 CPOX DGKA NUDT16 ELOVL5 CANX PDSS1 MAN2B2 P3H4 HDHD3 RIDA CKMT1A MLEC NMNAT3 EAF1 RDH14 STING1 STMN1 PRR11 DNLZ BSCL2 L2HGDH GFM2 RUSF1 GPR180 TMEM160 ASF1B EFCAB14 PRR5 CBX2 INPP5B SLC38A5 MRRF SUN2 MTUS1 RNASEH1 ABCC1 SDR39U1 USP37 PLXNB2 ZNF185 METAP1D COXFA4 CDKN1B SMIM26 PACC1 SRPRB CARS2 PLEC MSLN KDELR3 CLDN7 GUSB MSX1 TMEM223 CRYL1 MCAM DHDDS MROH6 SQLE SELENOI AKT2 FDXR
Column: NIHMS2019505-supplement-5.xlsx-sibTRCP_vs_siFF-Gene_name

Genes (296): F13A1 KPNA5 DENND11 CST6 BBX RAB27A TPCN1 UQCC4 BCAP29 AAK1 MPC1 OXR1 RFTN1 TBCEL TTF1 AKT2 C14orf119 ARHGAP5 PRMT3 ADAP1 CERS5 GIGYF1 CLU HKDC1 EFR3A HMG20B PIK3R2 FSTL1 TBC1D15 BTBD2 LIPA MIEN1 PANX1 STAT2 ANKRD52 SLC38A9 NOS1AP SYT1 SLC12A9 GNA13 KRT23 NOL12 MROH6 TNRC6A PTGES RBBP9 SLC29A2 RC3H2 C1GALT1 RIPK4 AKR1B1 RAI14 SMDT1 RAB33B DUSP5 KRT7 FAM241A FKBP1A CSRP1 CMC1 LIMA1 FBXL18 MLX METTL16 TAGLN ZNF280D SELENOO RNF10 ERCC4 TRIB1 RNF126 EAF1 ADGRF1 CCDC186 TECPR2 TSPAN4 C1GALT1C1 DGCR2 OSBPL8 INPP5A CHURC1 UQCRQ EIF2AK3 CUEDC2 GTSE1 ATP9A RIC1 WASF1 PXMP2 AHR EAPP FPGT EPDR1 MRTFA SGPL1 SYTL3 SYNE2 VSIR MRPL42 C18orf21 KLK10 ZC2HC1A OSMR ALKBH7 ZZZ3 TBC1D13 IFT56 COBL DUSP3 NOC4L SDC4 DLGAP5 NT5E FKRP GORASP1 RAB22A SYF2 KLHL36 PCNX3 TMEM177 CA2 FHIP2A RNF121 PAK2 PSRC1 MICALL2 SSX2IP FN1 SCRN2 MYL9 UBE3D CPA4 ULBP2 C1orf226 ANO6 C1orf116 CYP24A1 TSEN2 CCND1 SMYD5 RSPRY1 LARGE2 PLGRKT DYNLT3 DCAKD NKIRAS1 ORMDL2 EFNB2 RRM2B MSLN TAF1B GALNT3 CSRP2 CALHM2 USP30 C5orf15 KCTD14 CERCAM FDFT1 PTPRF SPATA13 PPIF ISOC1 ALKBH1 TNFRSF21 CEP250 SLC7A6 AXL MID1IP1 TMEM68 TNPO2 PLAU KLHL8 ATXN3 CNOT7 LAMC2 VGF KIAA1217 SEPHS2 CEP78 WDFY3 C6orf136 ATF7 LYN SEMA7A PRKAR1B OSBPL5 KCTD9 TROAP CDKN1B ENGASE ADGRE2 SLC25A28 PER1 OXLD1 ATP9B CPPED1 TAPT1 SLC4A7 TAF9B SLC67A1 FBXO30 SECISBP2 ALS2 MCAM GNPDA2 ABCC10 C9orf40 AEN ZCCHC2 DIS3L HJURP ZNRD2 CYP4F11 DSC3 LETMD1 SELENOI CLCN3 RNF168 PPM1F KIDINS220 POGLUT1 MSX1 POMK SCML2 DMTN MRPL51 FNBP1L NPC1 LAMB3 ORC6 KMT5A JAK1 CSNK1G1 EPM2AIP1 MPZL2 GLRX METTL5 CNOT8 JUN PSEN1 MT1F SDHAF3 CHPF2 SERPINE1 MASTL SLC61A1 SEC61A2 FAAP100 NOAZFP RGS3 RTN2 TOMM7 ARG2 GEN1 ITM2C PPP1R16A CDKN1A MAN2C1 MT2A ZBTB40 TIMMDC1 MFSD8 NFATC2 TMEM259 TEX30 RAB12 IFT46 MRPL33 SHTN1 F3 MTMR6 ING3 TRIM16 FAM20B BSCL2 MT1E MT-ATP8 RRM2 HAS3 CAV2 INO80 PALM2AKAP2 LRR1 RASSF3 NRBF2 HMGCR ZG16B SHMT1 POC1A ERMP1 SPTY2D1 PRELID1 IGF2BP3 NUCKS1 BZW2
Column: NIHMS2019505-supplement-5.xlsx-siCCNF_vs_siFF-Gene_name

Genes (27): MMADHC CCND1 GBF1 WEE1 MRTFA DDX24 MARCKS CHURC1 H1-10 ATF7IP CRIPT TRAF7 PRELID1 SESN2 CDC25B UBL5 PALM2AKAP2 KDM3A ZNF740 RTL8C TACC1 NUSAP1 CCNA2 ATXN7L3B CDC25C CDCA5 CLSPN
Column: NIHMS2019505-supplement-6.xlsx-Sheet1-Overlapping_proteins_upregulated_by_PLK1i_and_bTRCP_depletion

Genes (312): STX8 ZNF746 SLC25A13 MED14 SDAD1 STK24 CTPS1 MYCBP2 DUSP14 AHCYL1 TAB1 C1QBP NUBP2 PRKAR2A RAD21 COPS7B PPP2R5C VTI1B SSNA1 MGAT2 COPS2 VPS11 KIF7 COMMD4 MAGED1 DMD RABGGTB VPS35 DDRGK1 FBXW11 CARM1 PSMD10 COPS3 CYP2U1 PFAS CPAP NBAS GORAB PPM1F CDKN2A CAPN2 HK2 TACC3 AP2A2 FANCI SIRT1 ORC4 NUP107 MOB4 CAD CFL1 RPUSD3 SKP1 CCDC59 NUP188 CEP85 MALSU1 PSMB2 RBBP7 PRKAG1 STK26 NCAPG2 STUB1 SMARCAD1 ATG9A SMC1A GSK3B MAPK1 HAUS1 NFS1 LAMC1 HEXIM1 DDX31 ZNF574 HSPH1 CLSPN PBDC1 COPS5 CEP97 VIRMA LGALS3BP ECT2 KCTD12 HABP4 AP1B1 AHSA1 PCID2 RALGAPB MAPK3 MDN1 ACTN4 HBS1L HDAC6 PRMT5 PTPN11 PALS1 DICER1 WDR73 PRDX2 AMOT SESTD1 SNX27 NMD3 TNRC6C RMND5A TELO2 PYCR3 PRKAR2B NOL8 USE1 THAP12 DLD FEM1B TUBB4A DYNC2I1 BRCC3 CCDC6 CDK5 AP1M1 HSPA4L TRAPPC10 HSPA9 NUP214 PEX16 UBE2L3 HIGD1A HSPA5 DBNL STK25 WRN HPS6 LARGE1 CRCP ANKRD52 PTPMT1 THTPA EHBP1L1 RETREG3 KIDINS220 FIS1 PEX11A VPS29 ATR RPS12 PSMC4 PFDN5 CIP2A NCAPD3 ALDH1L2 PRKACA TAMM41 VPS16 CTR9 EXOC7 RSAD1 ALMS1 XRN1 DCAF7 ATG7 NME7 NAA15 ASF1A ACBD3 XPNPEP3 DNAJB6 C19orf25 WDR26 TGFBRAP1 MRPS31 IBA57 HSPA8 USP7 CHUK UNC45A USP9X SLC25A1 TPR EEF2 TXN TIMM50 EPPK1 WDR77 HAUS4 CCT2 PYCR2 RBX1 MTO1 LANCL2 SEC23B TRPT1 BAG5 MBD3 TIPRL AARS2 SEH1L RBBP8 MTA1 CDKN2C CTNND1 EXOC6 PPP2R1A BAG4 GMPS HIP1R GLG1 HAT1 CDK2 SEC24C HMG20A PAICS PKN2 PARD3 MIS18A RMDN3 PPP2R3B CUL2 PRKACB TRRAP SEC24A ATG2A ECD RAPGEF6 NPEPPS AGAP3 WARS1 DOCK7 RAD18 CORO1C BOLA2 COPS8 RNH1 CAPNS1 PPP2R2A BAG2 TARBP1 KPNA1 SLC25A11 CUL1 RIOK2 DPYSL5 PRDX6 PTS CTBP2 DYNC2H1 BTRC STAG2 SMC3 MID1 AKAP9 CEP44 GPS1 SLC25A12 ENY2 NUP93 VPS18 COPS6 PRORP GTPBP3 PRKAR1A PSMC5 GTPBP1 UTRN UFL1 MTFR1L SMAD2 SDF4 NCOA5 MYH10 CHEK1 RBBP4 CDK5RAP3 MCMBP RPL9 TRABD ZWINT PAWR BEND3 RCN2 UBXN7 NUP155 TRAPPC5 HSPA4 ACTR1A MTA2 GRB2 DCTPP1 HAUS6 DHX57 HACL2 PBX1 PPM1G KIF11 NUS1 ZNF318 DNAJC7 DSP MAD2L1 PDCD10 METTL3 PPFIA1 ACTR10 NUP98 CRKL ERP44 GMDS TPM3 NTHL1 DCTN3 HDDC2 NUP37 PDS5B PALM2AKAP2
Column: NIHMS2019505-supplement-7.xlsx-MycAKAP2_v_MycEV-Gene_names

Paper: PMC11403584
